Paper: PMC7200645
Gene lists read by software from the paper's tables and supplementary files (Rummagene). Names were converted to human gene symbols, whatever the organism studied; row order is not kept.

Column: BST-48-479.nxml--Target
Genes (6): RNF31, RNF4, SMURF1, TRAF6, VHL, WWP2
